Paper: PMC12075225
Source: Rummagene, which extracts columns of genes from supplementary tables. Genes are given as human symbols even where the study used another organism, and not in the table's order.

Column: Table4.xlsx-Supplementary_table_4-Hi
Genes (1094): KLF5 SPECC1 RCAN2 SLC22A17 SDC4 NR4A2 TMEM176B AHSP TNS1 NETO1 LRP6 CRIP2 ZNF154 CD69 PROK2 HTR6 GPR162 NR4A1 ASCC2 HBA2 ACSL6 GPR52 LPIN2 CXCL8 MBOAT2 TK1 EMP1 APOBEC3B PCDH1 SLC24A4 DDX3Y LILRA6 BTBD19 SERPINA1 GPR146 RPL27 CNTNAP3 CALD1 SNCA NAB2 YBX3 YOD1 PEAK3 PLD4 CDH1 TGM2 RPS26 NID1 CXCL2 CLEC5A KLRC4 KLF4 ARRDC4 OSBPL10 ADARB2 TRAK2 RBM38 RGS6 PTAFR PARM1 SLC7A8 CASTOR2 GP9 GCOM1 SAPCD2 RBPMS2 CHST13 KIR2DL1 NRARP SLC11A1 PHLDA1 LMNA MED25 CNPPD1 BEGAIN IFI6 NATD1 PLBD1 CRISPLD2 KNDC1 HDC SWT1 CXCR2 KLHL14 SLFN14 LOXHD1 PLIN4 CR1L MNDA PIP4K2A FCRLA SH3TC2 LINGO2 HIF1A TTN VEPH1 NOG SEC14L1 C1orf116 SPON2 EPB42 NRP1 B4GALNT4 HBA1 CPAMD8 CA1 THBS1 SLC26A8 SH3PXD2B HP ABLIM3 ATOH8 VCF1 OTOF GSDMA HAGH UBE2O ABCB4 MPO GCA OR2W3 TNFRSF8 SLC6A8 PRSS57 G0S2 SLPI VCAN OAZ1 ANKRD18A KLRC2 CD8A COL19A1 ZNF331 PAX5 THNSL2 VSIG4 MCEMP1 ABCG2 PDE5A BAG1 MAFB IFI44L ARHGEF10L ST6GALNAC4 TKTL1 FCRL1 PGLYRP1 CD83 DYRK3 KCNH8 TFR2 TNFSF9 DSC1 FKBP8 APOBEC3A FAM13A CTNNAL1 MFAP3L CTSL MS4A4A TFDP1 SNX3 EGR3 RHD BAIAP3 OLR1 ASGR2 DYSF DIAPH3 RUNDC3A GUK1 NLRC4 PER1 GPBAR1 CHI3L1 TFCP2L1 CALHM6 PNP CMPK2 CCL2 CAVIN2 CEBPD BST1 UBXN10 C9orf78 PAQR8 NPL ERRFI1 GREM2 FCRL5 PPFIA4 SLC7A5 ABCC4 EPB41 MXD1 KCNMA1 MARCHF8 XRRA1 GMPR HBM ENKUR CX3CR1 KLRC4-KLRK1 STOM ITGB3 YPEL4 CDC42BPA MSRB3 BEST1 ELAPOR2 DUSP6 PDE4B PTGER3 HSPA6 ARHGEF37 TDRP TSPAN9 KCNJ2 BMP6 SEZ6L MIMS2 CREB5 RUBCNL H2BC26 IGSF6 IFITM3 FCGR3B CDA FAM153A SPOCD1 JAM3 CIMAP1B UGT8 GP6 CAMK4 P2RY13 SOCS3 MARCKS ZFY DNAH10 LAMA5 STIL MMP9 MAP3K7CL BPI ADGRG3 CLIC2 RGS18 VEGFA ALOX12 CABP5 RPS4Y1 KIF19 GYPC PCDH9 UBB SMIM1 RNF11 HCAR3 LYZ CDKN1C RSAD2 MAK ALDH2 FLACC1 SOX6 GNAL LOC102723407 JUN CEACAM6 SIAH2 TP53INP2 LRP3 GATA2 PANX2 CISH ANKRD22 CNTNAP2 MMD HEMGN CD300LB ADORA2A SMIM5 RNF10 FCER1G CFH FRMD4A LRRN3 IL1B HRH4 EREG UTY KIR2DS4 RGCC TSPAN5 ISG15 NIBAN2 SH2D1B CLEC4E TENT5C PHOSPHO1 FBN1 TNFRSF10C TMEM158 CXCL1 PIM3 MMRN1 KCNE3 ALPK2 ZNF683 HES4 MARF1 CLEC12A LGALSL IFI27 PLVAP PITHD1 CEACAM8 MICU3 SELENBP1 CXCL3 PRUNE2 DMTN EDAR DNAJC6 CTSB ADAM28 NEDD4L VIL1 CTSG MAP2K3 PDE4D GLT1D1 IGF2BP3 OLFM4 U2AF1 DACT1 TRPM6 CTTN DPCD RPIA MPP1 NIBAN3 BCL3 FSTL1 ANK1 YPEL3 ABCC3 TRIB1 ALPL HSPA1A S100B SEC14L5 CXCR4 GPLD1 TNFRSF21 CARM1 S100A12 USP9Y YIPF6 E2F2 ERMAP PLD6 ATP2B1 AQP10 TMOD1 ERMN PLIN5 NRIP3 BEND2 VNN1 SYNM PPP1R15A CCL3 IRAG1 PDE3A CSF3R NIPAL2 NRGN PF4V1 LYL1 HFE EFNA5 NECTIN2 HBB CYP4F3 RHOBTB1 CYSTM1 MYRF FOSL1 MFSD2B FCGBP USP12 GDF7 RTKN2 SLC2A5 GPR15 CCL4 DUSP4 CDC34 PDZK1IP1 CDCA7L PTGS2 VPREB3 RAP1GAP IFIT1B NCOA4 ERG C4orf50 R3HDM4 CCL4L2 HBEGF ZRANB1 BOK ITSN1 PARD3 PLK2 TAMALIN SIGLEC10 SLC25A37 DNAJA4 FZD2 RAB6B AZU1 GBP1 TOP2A SLC1A5 AFF2 HIC1 ATF3 COL4A4 OLIG1 LPL VNN2 RASGEF1B AVPR1A NLRP3 PDE2A GZMH GFPT2 TMEM176A SDK2 NPIPA5 DUSP1 AREG TCP11L2 TIPE2 C3AR1 WLS FURIN PID1 ASPM AK5 SPIB SLC46A2 NOCT SPRY2 XK GSTM4 AIF1 ACRBP GYPB CCL3L3 KCNG1 STRADB RIOK3 CD24 PRKG1 TNFSF10 RETN SLC22A4 PCSK1N UBAP1 CCNJL LZTS1 FOLR3 ISCA1 BSG MGLL LILRB3 JUP CPEB4 NLRP2 SERPINB2 AGAP1 KCND3 TREML1 IFIT2 SLC38A11 OLFM1 VSTM1 CREG1 H3C2 GNG7 SLC7A11 ETS2 HLA-DQA2 TAL1 BAG6 CD22 SYNPO CCDC144A CCDC163 MCOLN1 LCN2 FOXO3 GAS2L3 IL1R1 ALDH5A1 EPHB2 PPIF NTSR1 S100A8 JCHAIN BPGM OLFM2 DDX11 PRTN3 TRAPPC3L RNF182 EGR1 CR2 PLEK2 GP1BA UBALD1 ICAM1 ZNF860 MME MTUS1 LAG3 DNM3 FBXO9 ANLN MYOM2 CYP4F22 FCGR1A TMTC1 PBX1 EBF1 MZB1 PADI2 HLA-DQB2 SLC16A1 CLDN5 TUBB1 DGAT2 RGS2 FZD5 GIMAP8 SAMSN1 CMTM2 SNX22 PCGF5 FCRL2 LOC102724594 H3C8 TMEM255A PCSK6 CMKLR1 ANKDD1A SGK1 TSPO CA2 GPAT2 TPPP3 DNAJB5 LGALS3 SLC25A39 BNIP3L METRNL DCUN1D1 SOWAHD TESC CD180 MEFV GSPT1 FADS2 HCAR2 EPHB1 PPM1A FCGR2C PTMS BNC2 GPR55 C17orf107 RALGPS2 ZNF727 RNASE3 KIR2DL3 TBC1D22B RAB27B NSG1 DUSP5 SLCO4A1 CCDC141 C14orf132 P2RY12 MAFF CD79B TNFAIP3 CD19 CD8B ATOSB ARHGEF12 MSRB1 GLRX5 PEAR1 ADIPOR1 MARCHF3 SLC37A2 SLC4A1 CNKSR2 NAMPT TRIM58 FAM20A SIGLEC9 KRT72 RILP DUSP2 PSME4 TYMP SECTM1 STEAP4 TMEM63B SMOX F3 SLC1A7 JDP2 PRSS21 PTX3 ARMC3 LILRA5 IFIT1 CPNE5 IFI30 B3GAT1 NEFL GPR84 ANPEP CACHD1 SIGLEC1 GZMK NCAM1 TBXA2R CHPT1 TYMS IL33R CDKN1A CLEC1B EGR2 CCR1 BANK1 PROS1 PTCRA TRIM10 KIR3DL1 ADAMTSL4 RNF144B S100A9 PCTP GYPE ELL2 GFI1B DUSP8 SERPING1 UBE2B CEACAM4 FHIT UBE2H PLA2G7 CCRL2 PPBP VASH1 ARL4A MS4A3 DRAXIN CEBPE H1-5 HMBS OAZ2 SAMD14 ABCA1 TLCD4 XCL2 TCN1 LDHD MN1 PKHD1L1 MYL4 SH3BGRL2 CISD2 MYL9 ELOVL6 GSTM3 PNMA3 PLP2 MXI1 NR4A3 SPX LTF GNG11 EIF1AY RGL4 PLEKHG1 CES1 CCR2 HPS1 SLC16A10 KLRC3 NSUN3 LRG1 CLEC17A SERINC2 FMN1 CHIT1 EGF VWDE IFIT3 FBXO7 CXCR5 AKAP19 PIM1 CTDSPL SELP ELOVL7 S1PR3 NPRL3 LYNX1 INHBA IL1RN NFE2 UBXN6 BCL6 CEBPA CLTCL1 MS4A6A CD14 FCGR2A TLR8 DEFA4 FCN1 RALBP1 CAMP GLUL SESN3 OSM CXCL10 LIPN TROAP ID1 TPGS2 PADI4 EIF1B MSR1 ITGA9 ABCA13 H1-0 CEACAM1 FCAR CASP5 KIAA1671 PTPRK VWF SLC8A3 CENPK CTLA4 IL12RB2 HLA-DQA1 DNAJB2 NCF1 TNF CD151 RNF152 CFD SERPINB10 NRCAM CD248 GPX1 MMP8 RANBP10 ITGB5 ADM NRG1 ALDH1A1 STYK1 KRT1 FOXO4 CD300E SIRPB1 TREM1 DPYSL4 LGALS2 ERAP2 FBN2 CEACAM3 ICOSLG EPHA1 TMCC2 IGF2BP2 FPR2 DAB2 HMOX1 MYCT1 ABO NT5E POU5F2 ADAM23 MSC DSP GID4 COL4A3 RHOB MKRN1 CYP1B1 MYCL N4BP3 TPPP B3GNT7 SCN3A PNPLA2 WDR26 GGTA1 ARL17A TNFSF4 KLF1 BLNK TSPAN13 SLC2A1 KRT23 SHISA4 OSCAR PDK4 FPR1 S100P C3 NABP1 DOCK4 MERTK ARG1 PCYT1B C5AR1 TNFRSF13B CMTM5 IL1R2 RAB2B SIK1 MYLK PSMF1 MTARC1 PF4 MS4A1 CXCR1 SPTB GFRA2 RIPOR3 TMEM272 FPR3 GATA1 NPDC1 ASCL2 TLR2 PRDX2 C1QB DENND5B KAT2B CSF1R AVPI1 B4GALNT3 SLAMF8 NFIL3 RTN1 ANKRD9 IL1RAP FECH PLAUR ALAS2 RNASE2 BCL2A1 H2AC14 SAT1 LIPC HLA-DRB5 SRGN QPCT RNF175 SEC62 GUCD1 DBNDD1 PLAU NFKBID PHACTR1 PCDHGA10 FBLN2 ETV7 PGM2L1 TMEM40 LRRC32 OSBP2 TREML2 BBOF1 KLRG1 RRM2 HLX DHRS9 CLEC10A BLVRB SDC2 MPIG6B NEIL3 C19orf38 SLC4A10 KIR3DL2 CYP27A1 IER3 NFIB DSC2 SLC38A5 ADRA2A MS4A14 B3GNT5 EIF2AK1 SEMA6B KRT73 ASGR1 LRRC4 MANSC1 PTGS1 S100A11 ASPH SNAI1 IFITM2 CD200 SLC6A9 COLGALT2 LRRC25 KANK2 POU2AF1 PFKFB3 GNAZ MKI67 SLC14A1 LIMK2 PDGFRB MAP1B SRRD IGFBP2 NUAK1 NAIP XPO7 F13A1 CLU LOC400499 ENC1 CDC42EP1 ZMYND15 LMTK1 LAMB3 FOS ADRB1 LIN7A ADAMTS5 ARPIN FHDC1 TFPI CEBPB ZNF385A MACROD2 PI3 SLC22A23 SMIM24 SEC14L2 TMEM121B CSRNP1 GUCY1B1 MMP25 CD79A ASAP2 RPH3A NFKBIA ZER1 ESPN C1QA BLK AKAP6 PTPRF LARGE2 NFIX MYBL2 MARCO BASP1 ITGAD EPB41L4A COL18A1 PGM5 MDGA1 TMEM86B SYTL4 ELANE CD163 SPTA1 TNFAIP6 MPL PIP5K1B REXO2 HLA-DQB1 FOSB DEFA3 FAM117A BCAM GAS2L1 MRC2 TLR10 CXCL16 PPARG TMEM204 TNFRSF12A FN1 SLC45A3 TCL1A CREM WNK1 ZNF703 PLXNB3 TSPAN33 POLL DGKK GPR27 LARGE1 AFF3 COL5A3 SIGLEC14 OPTN BCL7A FAT4 PDGFA KCNJ15 THBD SLC22A16 FLVCR2 ACSL1 CXCL5 DDIT4 KEL RNF14 SPARC MGAM FFAR2 STON2 CSTA DCAF12 MS4A7 TUBB2A MICAL2 TNFRSF13C CELSR1 RGS1 CD300H KREMEN1 STAB1 ARHGAP6 GABARAPL2 MRAS AQP9 FCER2 COBLL1 KLRC1 P2RY2 ANXA3 RNF123 ZMAT1 ADGRE3 FAXDC2 ITGA2B SLC2A3 CLEC6A PINK1 TBCEL ASTL BCL2L1 PRKAR2B TUBB6 OAS1 CRISP3 MBNL3 DPM2 LTBP1 ESAM WASF3 CLC SGCD GCLC KDM5D VWCE RAB20
